Gene lists read by software from the paper's tables and supplementary files (Rummagene). Names were converted to human gene symbols, whatever the organism studied; row order is not kept.

Genes (1944): AAK1, AARS1, AASDHPPT, ABAT, ABCA2, ABCB9, ABCC8, ABCG4, ABHD12, ABHD14A, ABHD17A, ABHD17B, ABHD8, ABI2, ABR, ACAP3, ACBD5, ACBD7, ACOT7, ACOT8, ACSBG1, ACSL6, ACTL6B, ACTR1B, ACTR3B, ACYP2, ADAM11, ADAM22, ADAM23, ADAP1, ADARB2, ADCY1, ADCY2, ADCY8, ADCYAP1R1, ADD2, ADGRA1, ADGRB1, ADGRB2, ADGRB3, ADGRL1, ADORA1, AGAP1, AGAP2, AGAP3, AGBL4, AGPAT1, AGPAT3, AGPAT4, AHCYL1, AIFM3, AIRE, AJAP1, AJM1, AK5, AKAP5, AKTIP, ALDH5A1, ALDH6A1, ALDH7A1, ALDOC, ALKBH4, ALKBH6, ALS2, AMER2, AMER3, AMIGO1, AMN1, AMPD2, AMPH, AMZ1, AMZ2, ANK2, ANK3, ANKRD13B, ANKRD24, ANKRD34C, ANKRD46, ANKRD65, ANKS1B, ANO3, ANO4, ANO8, ANTKMT, AP1S1, AP2A1, AP2A2, AP2B1, AP2M1, AP3B2, AP3M2, AP4S1, APBA1, APBA2, APBB1, APC, APC2, APLP1, AQP4, ARF3, ARF5, ARFGEF3, ARHGAP21, ARHGAP32, ARHGAP33, ARHGAP35, ARHGAP44, ARHGDIG, ARHGEF4, ARK2C, ARL3, ARL6, ARL6IP1, ARL8A, ARNT2, ARPC5L, ARPP19, ARPP21, ASB6, ASIC1, ASIC2, ASIC3, ASPDH, ASPHD1, ASPHD2, ASPNAT, ASRGL1, ASTN1, ATAT1, ATCAY, ATG13, ATL1, ATOH7, ATP13A2, ATP1A2, ATP1A3, ATP1B2, ATP2B1, ATP2B2, ATP5MJ, ATP6V0A1, ATP6V0C, ATP6V0D1, ATP6V0E2, ATP6V1A, ATP6V1B2, ATP6V1C1, ATP6V1D, ATP6V1E1, ATP6V1F, ATP6V1G2, ATP6V1H, ATP8A2, ATP9A, ATRNL1, ATXN1, ATXN10, ATXN7L3, ATXN7L3B, AZIN2, B3GALT1, B3GAT1, B3GAT2, B3GAT3, B3GNT4, B4GALNT1, B4GALNT4, B4GALT2, B4GAT1, BAALC, BABAM1, BAD, BAG4, BAP1, BASP1, BBLN, BCAN, BCAS1, BCAS2, BCAS3, BCL11A, BCL2L2, BCL7A, BCR, BEAN1, BEGAIN, BEND5, BEND6, BHLHA9, BID, BLOC1S2, BMERB1, BORCS8, BRF1, BRINP1, BRINP2, BRINP3, BRMS1L, BRSK1, BRSK2, BSCL2, BSN, BTBD10, BTBD17, BTBD2, BTBD3, BTBD9, BTRC, C10orf90, C11orf87, C12orf43, C12orf76, C14orf132, C18orf32, C19orf25, C19orf73, C1QL1, C1QL2, C1QL3, C1QTNF4, C1orf115, C1orf122, C1orf216, C1orf52, C20orf203, C2CD2L, C2CD4C, C2orf72, C2orf80, C3orf18, C3orf80, C4orf50, C6orf136, CA10, CA11, CABLES1, CABP1, CACNA1A, CACNA1B, CACNA1E, CACNA1G, CACNA1I, CACNA2D3, CACNB3, CACNB4, CACNG2, CACNG3, CACNG4, CACNG5, CACNG7, CACNG8, CACYBP, CADM2, CADM3, CADPS, CALHM1, CALM1, CALM2, CALM3, CALN1, CALY, CAMK1D, CAMK1G, CAMK2A, CAMK2B, CAMK2G, CAMK2N1, CAMK2N2, CAMK4, CAMKK1, CAMKK2, CAMKMT, CAMKV, CAMTA1, CAMTA2, CARMIL2, CARMIL3, CARNS1, CASKIN1, CBARP, CBLN2, CBLN4, CBX6, CCDC106, CCDC177, CCDC184, CCDC85A, CCDC85B, CCDC88A, CCDC92, CCK, CCKBR, CCM2, CCP110, CCSAP, CDH10, CDH18, CDH20, CDH22, CDH4, CDH8, CDH9, CDIP1, CDK14, CDK20, CDK2AP1, CDK5, CDK5R1, CDK5R2, CDKN2D, CELF3, CELF4, CELF5, CELSR2, CELSR3, CEND1, CENPV, CEP15, CEP170B, CEP19, CERCAM, CERS1, CES4A, CFAP263, CGREF1, CHCHD6, CHD5, CHN1, CHRM1, CHRM4, CHRNB2, CHST1, CHST10, CIAO3, CIMIP5, CINP, CIT, CKB, CKMT1A, CKMT1B, CLASP2, CLCN6, CLDN10, CLDND1, CLEC2L, CLIP2, CLIP3, CLPTM1, CLSTN1, CLSTN3, CLU, CLVS1, CLVS2, CMC2, CNDP1, CNGB1, CNIH2, CNIH3, CNNM1, CNP, CNRIP1, CNTN1, CNTN2, CNTN5, CNTNAP1, CNTNAP2, CNTNAP4, CNTNAP5, COA5, COBL, COG1, COL20A1, COLGALT2, COMMD9, COPS7A, COPS9, CORO2B, CORT, COX6A1, CPE, CPEB1, CPEB3, CPLX1, CPLX2, CPNE5, CPNE6, CPNE7, CPNE9, CPT1C, CRACDL, CRB1, CRB2, CREG2, CRH, CRHR1, CRHR2, CRMP1, CRTC1, CRYGA, CRYM, CSMD1, CSMD2, CSMD3, CSPG5, CSRNP3, CST3, CSTPP1, CTNNA2, CTNND2, CTTNBP2, CTXN1, CTXN2, CTXN3, CTXND1, CUX2, CXXC4, CXXC5, CYFIP2, CYP46A1, CYRIA, DAGLA, DBNDD1, DBX2, DCLK1, DCLK2, DCTN1, DCTN3, DDA1, DDAH1, DDN, DDX41, DDX51, DEAF1, DEF8, DENND1A, DENND6B, DESI1, DGKB, DGKZ, DIPK1B, DIPK1C, DIRAS1, DIRAS2, DISP2, DISP3, DLEU7, DLG2, DLG4, DLGAP1, DLGAP2, DLGAP3, DLL3, DLX1, DLX2, DMTN, DNAJB2, DNAJC18, DNAJC5, DNAJC6, DNAJC7, DNAL1, DNER, DNM1, DNM1L, DNM3, DOC2A, DOCK3, DOCK4, DOHH, DOK5, DOK6, DPF1, DPP10, DPP6, DPYSL2, DPYSL4, DPYSL5, DRD1, DRD5, DRGX, DSCAM, DSCAML1, DSTYK, DTNA, DTNB, DTNBP1, DTX1, DUSP8, DYNC1H1, DYNC1I1, DYNLL1, DYNLL2, DYNLRB1, DYNLT2B, DZIP1, DZIP3, ECE2, EFNB3, EFR3B, EGR4, EHD3, EHMT2, EID2, EID2B, EIF4E, EIF4E1B, EIPR1, ELAVL2, ELAVL3, ELAVL4, ELFN2, ELMO1, ELMO2, ELMOD1, ELOVL2, EML6, EMX1, ENC1, ENHO, ENKUR, ENO2, ENOPH1, ENSA, ENTREP2, EPB41L1, EPB41L3, EPHA4, EPHA5, EPHB1, EPHB6, EPHX4, EPN1, EPS15, ERAL1, ERBB4, ERC2, ERI3, ERICH3, ERMN, ETNPPL, ETV5, EVI5L, EVL, EXTL1, FABP7, FAIM2, FAM107A, FAM131A, FAM131B, FAM131C, FAM135B, FAM149A, FAM161B, FAM163B, FAM168A, FAM169A, FAM171A1, FAM171A2, FAM171B, FAM181B, FAM217B, FAM219A, FAM234B, FAM237A, FAM241B, FAM43B, FAM47E, FAM78B, FAM81A, FAM90A1, FARSA, FAXC, FBLL1, FBXL15, FBXL16, FBXL17, FBXL18, FBXL19, FBXL2, FBXO2, FBXO41, FBXO44, FBXO45, FBXW11, FBXW7, FCHO1, FDX2, FEZ1, FEZF2, FGF1, FGF17, FGF8, FGF9, FGFBP3, FIBP, FIG4, FIZ1, FKBP1B, FKBP8, FLRT1, FMN2, FMNL2, FN3K, FN3KRP, FNDC10, FNDC9, FOXD4L3, FOXG1, FOXRED1, FOXRED2, FREM3, FRG2B, FRMD5, FRMPD2, FRRS1L, FRS3, FSD1, FSD1L, FSTL4, FSTL5, FUT9, FXYD6, FXYD7, FYN, GABARAPL2, GABBR1, GABBR2, GABRA1, GABRA2, GABRA4, GABRA5, GABRB1, GABRB2, GABRB3, GABRD, GABRG1, GABRG2, GAD1, GAD2, GALNT11, GALNT13, GALNT17, GALNT9, GALNTL6, GAP43, GAREM2, GARNL3, GAS2L1, GAS7, GCSH, GDA, GDAP1, GDAP1L1, GDF1, GDF11, GDPD1, GET1, GFAP, GFOD1, GFRA2, GIT1, GJD4, GLRA3, GLRB, GLUD1, GMFB, GNAL, GNAO1, GNAZ, GNB1, GNB5, GNG13, GNG3, GNG4, GNG7, GNL1, GOLGA7, GOLGA7B, GPC5, GPHN, GPI, GPM6A, GPR12, GPR137C, GPR150, GPR151, GPR158, GPR162, GPR19, GPR22, GPR26, GPR27, GPR3, GPR37, GPR37L1, GPR45, GPR52, GPR6, GPR61, GPR62, GPR75, GPR83, GPR85, GPRC5B, GPRIN1, GRIA1, GRIA2, GRIA4, GRID1, GRIK1, GRIK2, GRIK4, GRIK5, GRIN1, GRIN2A, GRIN2B, GRIN2C, GRIN2D, GRIN3A, GRM1, GRM2, GRM3, GRM5, GRM7, GRM8, GSK3A, GSX1, GUCY1B1, GUK1, HABP4, HACD3, HACE1, HAGHL, HAP1, HAPLN2, HAPLN4, HARS1, HCN1, HCN2, HCRTR2, HDAC11, HDDC2, HDGFL3, HDHD2, HECTD4, HECW1, HEPACAM, HES5, HES6, HHIPL1, HIPK2, HIVEP2, HMGCLL1, HMX1, HOMER1, HPCA, HPCAL1, HPCAL4, HRH3, HRK, HS3ST2, HS3ST4, HS3ST5, HS6ST1, HSD11B1L, HSPBP1, HTR1A, HTR1E, HTR2A, HTR3B, HTR5A, HTR6, HTT, ICA1L, ICAM5, IDNK, IFNA21, IFNW1, IGDCC3, IGFL4, IGIP, IGLON5, IGSF21, IGSF8, IL17D, IMPG1, INA, INPP4A, INPP5F, INSM2, INSYN1, INSYN2A, IP6K1, IQCE, IQSEC1, IQSEC3, IRF2BP1, IRGQ, ISLR2, ITM2C, ITPK1, ITPKA, JAKMIP1, JAKMIP2, JAKMIP3, JPH3, JPH4, KALRN, KATNB1, KBTBD11, KBTBD6, KCNA1, KCNA2, KCNA6, KCNAB2, KCNAB3, KCNB1, KCNB2, KCNC1, KCNC2, KCNC4, KCND2, KCND3, KCNF1, KCNG2, KCNG4, KCNH1, KCNH3, KCNH4, KCNH5, KCNH8, KCNIP1, KCNIP3, KCNIP4, KCNJ10, KCNJ3, KCNJ4, KCNJ6, KCNJ9, KCNK1, KCNK10, KCNK4, KCNK9, KCNMB4, KCNN1, KCNQ2, KCNQ3, KCNQ5, KCNS1, KCNS2, KCNT1, KCNV1, KCTD1, KCTD13, KCTD16, KCTD17, KCTD2, KCTD4, KCTD6, KCTD8, KHDC1, KHDC3L, KHDRBS2, KIAA0319, KIAA0408, KIAA0513, KIAA0930, KIAA1549, KIAA1549L, KIF1A, KIF1B, KIF21A, KIF21B, KIF25, KIF3A, KIF3B, KIF3C, KIF5A, KIF5C, KIF6, KIFAP3, KIFC2, KIRREL3, KLC1, KLC2, KLF16, KLHDC3, KLHL1, KLHL2, KLHL22, KLHL32, KLHL35, KLRC2, KNDC1, KRT222, KSR2, KYAT1, L3MBTL1, L3MBTL2, LAMP5, LANCL1, LANCL2, LARP6, LARS2, LCMT1, LCN15, LGI1, LGI3, LHFPL3, LHFPL4, LHFPL5, LHX2, LIMK1, LIN7B, LINGO1, LIX1, LLGL1, LMO3, LMO4, LMTK2, LMTK3, LPCAT4, LRFN1, LRFN2, LRFN4, LRFN5, LRP1B, LRP3, LRP4, LRRC3B, LRRC4, LRRC4B, LRRC4C, LRRC53, LRRC55, LRRC7, LRRN1, LRRN2, LRRN3, LRRTM1, LRRTM2, LRRTM3, LRRTM4, LRTM2, LSAMP, LY6H, LYNX1, LYPD1, LYPD6, LYRM9, LYSMD2, LZTS1, LZTS3, MACIR, MADD, MAG, MAGI2, MANEAL, MAP1A, MAP1B, MAP1LC3A, MAP1S, MAP2, MAP2K4, MAP3K10, MAP3K12, MAP3K13, MAP3K9, MAP6, MAP6D1, MAP7, MAP9, MAPK1, MAPK10, MAPK11, MAPK3, MAPK4, MAPK8IP1, MAPK8IP2, MAPK8IP3, MAPK9, MAPRE2, MAPRE3, MAPT, MARK4, MAS1, MAST1, MAST3, MATK, MBD3, MBLAC1, MBP, MCF2L, MCF2L2, MCHR1, MCHR2, MDGA2, MED12L, MED29, MED9, MEF2C, MEGF10, MEGF11, MEGF8, MEIS3, MEPE, MESP2, METRN, METTL26, MGAT3, MGAT5B, MGRN1, MICAL2, MICU1, MICU3, MINDY4B, MKKS, MLC1, MLF2, MLLT11, MLST8, MMD2, MMP16, MMP17, MMP24, MOAP1, MOBP, MOG, MON1A, MORN4, MPND, MPP2, MPPED1, MRFAP1, MRFAP1L1, MRO, MRPL28, MT3, MTA3, MTCL3, MTMR7, MTMR9, MTSS2, MTURN, MVB12B, MYH15, MYO16, MYO5A, MYPOP, MYRIP, MYT1, MYT1L, MZT1, NABP2, NACAD, NACC1, NACC2, NAGPA, NALCN, NALF1, NANOS3, NAP1L5, NAPA, NAPB, NAPEPLD, NAPG, NAT14, NBEA, NCALD, NCAM1, NCAM2, NCAN, NCDN, NCEH1, NCKIPSD, NCS1, NDFIP1, NDRG2, NDRG3, NDRG4, NDST3, NDUFB8, NECAB1, NECAB2, NECAP1, NEDD8, NEFM, NELFB, NELL1, NELL2, NETO1, NETO2, NEURL1, NEURL4, NEUROD1, NEUROD2, NEUROD6, NF2, NFASC, NGB, NGEF, NGRN, NHLH1, NICN1, NICOL1, NIM1K, NIPA1, NIPAL3, NKAIN2, NKAIN3, NKAIN4, NKIRAS1, NKX1-2, NKX2-2, NKX6-2, NLGN2, NLK, NME9, NMNAT2, NOL4, NOS1AP, NOVA2, NPAS1, NPAS3, NPBWR2, NPIPA5, NPM2, NPTX1, NPTXR, NR2E1, NRCAM, NREP, NRG3, NRGN, NRIP3, NRN1, NRSN1, NRSN2, NRXN1, NRXN2, NSF, NSG2, NSMF, NT5M, NTM, NTNG1, NTNG2, NTPCR, NTRK2, NTSR2, NUAK1, NUDC, NUDCD3, NUDT14, NUDT3, NWD1, NXPH2, NYAP1, OC90, OCIAD1, OGDHL, OLFM1, OLFM2, OLFM3, OLIG1, OLIG2, OMG, OPALIN, OPCML, OPRD1, OPRK1, OPRL1, OR13J1, OR14I1, OR1F1, OR2L13, OR2M4, OSBP2, OSBPL1A, OSTN, OTOL1, OTUB1, OTUD7A, OXR1, P2RX7, P4HTM, PAAF1, PACC1, PACS2, PACSIN1, PAFAH1B1, PAFAH1B3, PAIP2B, PAK1, PAK5, PALM, PANX2, PAQR4, PAQR6, PAQR8, PARD6A, PARP2, PAX6, PAX7, PCDH10, PCDH15, PCDH8, PCDH9, PCLO, PCMT1, PCNX2, PCSK1, PCYOX1L, PDE1B, PDE2A, PDE4A, PDE6B, PDE6H, PDP1, PDPK1, PDXK, PDXP, PDYN, PDZD7, PEA15, PELI3, PEX10, PEX16, PEX5L, PFDN1, PFN2, PGAP4, PGBD5, PGM2L1, PGP, PHACTR1, PHACTR3, PHF24, PHLPP1, PHYHIP, PHYHIPL, PI4K2A, PI4KA, PIANP, PIGX, PIK3R2, PIN1, PINK1, PIP4K2A, PIP4K2C, PIP5K1C, PITHD1, PITPNA, PITPNC1, PITPNM1, PITPNM2, PITPNM3, PKD2L1, PKNOX2, PKP4, PLCB1, PLEKHA6, PLEKHB1, PLEKHB2, PLEKHM2, PLK5, PLPP4, PLPPR1, PLPPR2, PLPPR3, PLPPR4, PLPPR5, PNKD, PNMA1, PNMA2, PNMA8A, PNMA8B, PODXL2, POLR2F, POLR3A, POLR3F, POLR3H, POMGNT2, PON2, POP7, POU3F2, POU3F3, POU6F1, POU6F2, PPFIA2, PPFIA3, PPFIA4, PPIP5K1, PPM1H, PPME1, PPP1R16B, PPP1R1B, PPP1R26, PPP1R37, PPP1R3E, PPP1R7, PPP1R9B, PPP2CA, PPP2R1A, PPP2R2B, PPP2R2C, PPP2R5B, PPP2R5D, PPP3CA, PPP3R1, PPP4R4, PRB2, PRDM12, PRELID3A, PREPL, PRKACB, PRKAR1B, PRKCA, PRKCB, PRKCE, PRKCG, PRKCZ, PRMT8, PRNP, PROKR2, PRPF19, PRR18, PRR36, PRR7, PRRT1, PRRT2, PRRT3, PRTFDC1, PRXL2B, PSD, PSD2, PSD3, PSME3IP1, PSPN, PSRC1, PSTK, PTER, PTH2R, PTK2B, PTN, PTPA, PTPN4, PTPN5, PTPRA, PTPRD, PTPRN, PTPRN2, PTPRO, PTPRR, PTPRT, PTPRZ1, PURG, PVALB, PWWP3A, PYCR3, QDPR, QTMAN, R3HDM1, R3HDM2, RAB11FIP3, RAB11FIP4, RAB15, RAB26, RAB3A, RAB3C, RAB40B, RAB40C, RAB4B, RAB6A, RAB6B, RABL6, RAC3, RALYL, RANBP3L, RANGAP1, RAP1GAP2, RAP1GDS1, RAP2A, RAPGEF2, RAPGEF4, RAPGEF5, RASD2, RASGEF1A, RASGRF1, RASGRF2, RASL10A, RB1CC1, RBFOX1, RBFOX3, RBM48, RCOR2, RCVRN, REEP2, REEP5, RELL2, REPS1, RESP18, RETREG2, REX1BD, RFPL2, RFTN2, RGR, RGS11, RGS12, RGS20, RGS4, RGS6, RGS7, RGS7BP, RHBDD2, RHBDL1, RHBDL3, RHEBL1, RHO, RHOBTB2, RIMBP2, RIMKLA, RIMS1, RIMS2, RIMS3, RIMS4, RIPPLY2, RIT2, RITA1, RLBP1, RLIG1, RMDN3, RNF11, RNF112, RNF157, RNF175, RNF182, RNF187, RNF208, RNF215, RNF220, RNF41, RNFT2, RNPS1, ROBO2, ROGDI, ROM1, RORB, RPH3A, RPRD1A, RPRML, RPS6KA4, RPS6KL1, RPUSD1, RRH, RTBDN, RTN1, RTN3, RTN4R, RTN4RL1, RTN4RL2, RTP1, RTP5, RUFY2, RUFY3, RUNDC3A, RUNDC3B, RUSC1, RUSC2, RXFP1, RYR3, SALL2, SALL3, SAMD12, SAMD14, SARAF, SBF1, SBK1, SCAF1, SCAI, SCAMP5, SCD5, SCG3, SCG5, SCN1A, SCN1B, SCN2A, SCN2B, SCN3A, SCN3B, SCN4B, SCN8A, SCOC, SCRG1, SCRN1, SCRT2, SEC14L5, SEC61A2, SEMA4F, SEMA5B, SEMA6B, SENP3, SEPTIN3, SEPTIN4, SEPTIN5, SEPTIN7, SEPTIN8, SERGEF, SERP2, SERPINI1, SEZ6, SEZ6L, SEZ6L2, SFXN5, SGSM1, SGSM2, SGTB, SH2D5, SH3BP5L, SH3GL2, SH3GL3, SH3GLB2, SHANK1, SHANK2, SHC3, SHD, SHF, SHISA7, SHISA9, SHISAL1, SHTN1, SIAH3, SIK3, SIPA1L1, SIRPA, SIRT2, SIRT3, SLAIN1, SLC12A5, SLC15A2, SLC17A6, SLC17A7, SLC18B1, SLC1A2, SLC1A3, SLC1A4, SLC22A17, SLC24A2, SLC24A4, SLC25A18, SLC25A22, SLC25A23, SLC25A44, SLC2A13, SLC2A6, SLC30A3, SLC32A1, SLC35F1, SLC35F3, SLC38A8, SLC39A10, SLC39A12, SLC41A3, SLC45A1, SLC45A4, SLC48A1, SLC4A10, SLC4A1AP, SLC5A11, SLC68A1, SLC6A1, SLC6A11, SLC6A12, SLC6A15, SLC6A17, SLC6A7, SLC7A14, SLC8A2, SLC9B2, SLCO1A2, SLCO1C1, SLF1, SLIT1, SLITRK1, SLITRK5, SMARCD3, SMIM13, SMIM17, SMIM18, SMIM29, SMIM43, SMIM8, SMOX, SMYD5, SNAP25, SNAP47, SNAP91, SNCA, SNCB, SNN, SNORC, SNPH, SNRNP25, SNRPN, SNTG1, SNU13, SNURF, SNX10, SNX27, SNX32, SOBP, SOHLH1, SORCS2, SORCS3, SOWAHA, SOX1, SOX2, SOX8, SP9, SPATA2, SPATA2L, SPECC1, SPEF1, SPHK2, SPINK9, SPOCK2, SPOCK3, SPRN, SPRYD3, SPTAN1, SPTBN2, SPTBN4, SRARP, SREBF2, SRGAP3, SRI, SRRM3, SRRM4, SSBP3, SSBP4, SSTR2, SSTR4, ST18, ST6GALNAC5, ST6GALNAC6, ST8SIA1, ST8SIA3, ST8SIA5, STAU2, STH, STK32C, STMN1, STMN2, STMN3, STMN4, STOML1, STON2, STOX1, STOX2, STRC, STUB1, STUM, STX1A, STX1B, STXBP1, STXBP5L, STXBP6, SULT4A1, SUSD4, SV2A, SV2B, SVOP, SYBU, SYN3, SYNDIG1, SYNDIG1L, SYNGAP1, SYNGR1, SYNGR3, SYNJ1, SYNJ2, SYNPR, SYT1, SYT11, SYT12, SYT13, SYT17, SYT2, SYT3, SYT4, SYT5, SYT6, SYT7, SYT9, SYTL2, TAC3, TAF6, TAFA1, TAFA2, TAFA5, TAGLN3, TANC2, TAOK3, TBC1D13, TBC1D24, TBC1D30, TBCB, TBKBP1, TBR1, TCEA2, TECPR2, TECTA, TEF, TERF2, TERF2IP, TESPA1, TFAP2D, TFAP2E, TFPT, THAP10, THOP1, THRA, THY1, THYN1, TIAM2, TLCD3B, TLE5, TLN2, TM2D3, TMA7, TMCC2, TMEFF1, TMEFF2, TMEM108, TMEM121, TMEM121B, TMEM130, TMEM132A, TMEM132B, TMEM132D, TMEM132E, TMEM144, TMEM145, TMEM14A, TMEM151A, TMEM151B, TMEM160, TMEM163, TMEM169, TMEM170B, TMEM178A, TMEM178B, TMEM179, TMEM183A, TMEM184B, TMEM196, TMEM198, TMEM200C, TMEM221, TMEM229A, TMEM229B, TMEM235, TMEM240, TMEM25, TMEM250, TMEM266, TMEM268, TMEM271, TMEM278, TMEM59L, TMEM74, TMEM74B, TMEM81, TMEM9, TMEM94, TMIE, TMOD2, TMTC4, TNIK, TNK2, TNPO2, TNR, TOLLIP, TOM1L2, TOMM20, TOMM40L, TP53BP2, TP53INP2, TPBGL, TPPP, TPRG1L, TRAPPC6B, TRAPPC9, TRIM2, TRIM23, TRIM37, TRIM46, TRIM67, TRIM9, TRPM2, TRPM3, TRUB2, TSC22D4, TSLIG3C, TSPAN5, TSPOAP1, TSPYL1, TSPYL4, TTBK1, TTC1, TTC19, TTC3, TTC7B, TTC9B, TTL, TTYH1, TTYH2, TTYH3, TUB, TUBA1A, TUBA1B, TUBA8, TUBB2A, TUBB2B, TUBB3, TUBB4A, TUBG2, TULP4, TUSC2, TVP23A, TXNL4A, TYRO3, UBAP1L, UBE2M, UBE2O, UBE2QL1, UBE2V2, UBL7, UBQLN4, UCHL1, UCN, UNC13A, UNC13C, UNC5A, UNC5D, UNC79, UNC80, UROS, USE1, USF2, USP22, USP46, USP5, VAMP1, VAMP2, VAX1, VGF, VPS26B, VPS37D, VPS41, VPS50, VPS53, VPS9D1, VSNL1, VSTM2A, VSTM2B, VSTM2L, VSTM5, VSX1, VWA5B2, VWC2L, VXN, WASF1, WASF3, WBP2, WDR17, WDR47, WDR7, WDR83, WIPF2, WNT1, WNT10B, WNT7A, WSB2, WSCD1, XKR7, XTBD1, YJEFN3, YPEL3, YPEL4, YWHAB, YWHAE, YWHAG, YWHAH, ZBTB18, ZBTB45, ZBTB7A, ZBTB8B, ZC3H7B, ZCCHC17, ZDHHC11B, ZDHHC14, ZDHHC22, ZER1, ZFHX2, ZFP1, ZFP41, ZFP69B, ZFR2, ZFYVE27, ZFYVE28, ZFYVE9, ZGLP1, ZIC1, ZIC2, ZIC5, ZMAT2, ZMAT4, ZMIZ2, ZNF184, ZNF25, ZNF285, ZNF324, ZNF341, ZNF358, ZNF365, ZNF382, ZNF425, ZNF428, ZNF48, ZNF534, ZNF540, ZNF554, ZNF576, ZNF667, ZNF74, ZNF771, ZNF804A, ZNF835, ZNF853, ZNF883, ZNG1F, ZNRF3, ZSWIM9
Column: 41467_2020_20087_MOESM11_ESM.xlsx-Supplementary_Data_8B-FinucaneSEG_Brain_Cortex
Caption: S-LDSC. We determined that the non-coding annotations retained the bulk of the overall signals (**8**)  Supplementary Dataset 8

Genes (1860): AAK1, AASDHPPT, ABAT, ABCA2, ABCB9, ABCG2, ABCG4, ABHD10, ABHD12, ABHD14A, ABHD17B, ABHD8, ABI2, ABR, ACAP3, ACBD5, ACBD7, ACHE, ACOT6, ACOT7, ACOT8, ACSBG1, ACSL3, ACSL6, ACTL6B, ACTR3B, ACYP2, ADAM11, ADAM22, ADAM23, ADAP1, ADARB2, ADCY1, ADCY2, ADCY5, ADCY8, ADCYAP1R1, ADD2, ADGRA1, ADGRA3, ADGRB1, ADGRB2, ADGRB3, ADGRL1, ADGRL3, ADISSP, ADORA1, ADORA2A, AGAP1, AGAP2, AGAP3, AGBL4, AGPAT3, AGPAT4, AHCYL1, AIFM3, AIRE, AJAP1, AK5, AKAP11, AKAP5, AKTIP, ALDH5A1, ALDH6A1, ALDH7A1, ALDOC, AMBN, AMER2, AMER3, AMIGO1, AMN1, AMPD2, AMZ1, AMZ2, ANK2, ANK3, ANKIB1, ANKRD13B, ANKRD24, ANKRD34B, ANKRD40, ANKRD45, ANKRD46, ANKRD63, ANKS1B, ANLN, ANO3, ANO4, ANO8, ANP32E, AP1AR, AP1S1, AP2B1, AP3B2, AP3M2, AP4S1, APBA1, APBA2, APBB1, APC, APC2, APLP1, APOE, APP, AQP4, ARAP2, ARF3, ARFGEF3, ARHGAP21, ARHGAP32, ARHGAP33, ARHGAP44, ARHGAP5, ARHGDIG, ARHGEF33, ARHGEF4, ARK2C, ARL2, ARL3, ARL5C, ARL6, ARL6IP1, ARL8A, ARNT2, ARPP19, ARPP21, ARRB1, ARV1, ASB1, ASF1A, ASIC1, ASIC2, ASIC3, ASPDH, ASPHD1, ASPHD2, ASPNAT, ASRGL1, ASTN1, ATAT1, ATCAY, ATG13, ATG4C, ATL1, ATOH7, ATP13A2, ATP1A2, ATP1A3, ATP1B2, ATP2B1, ATP2B2, ATP5MJ, ATP6V0A1, ATP6V0C, ATP6V0E2, ATP6V1A, ATP6V1C1, ATP6V1D, ATP6V1E1, ATP6V1F, ATP6V1G2, ATP6V1H, ATP9A, ATPAF1, ATXN7L3B, B3GALNT1, B3GALT1, B3GAT1, B3GAT2, B3GAT3, B3GLCT, B3GNT4, B4GALNT1, B4GALNT4, B4GAT1, BAALC, BAG4, BAP1, BBS2, BCAN, BCAS1, BCL11A, BCL11B, BCL7A, BCR, BEGAIN, BEND6, BHLHA9, BID, BLCAP, BLOC1S2, BMERB1, BMP7, BMPR1B, BRINP1, BRINP2, BRINP3, BRSK1, BRSK2, BSCL2, BSN, BTBD10, BTBD17, BTBD2, BTBD9, BTRC, C10orf105, C10orf90, C11orf87, C12orf76, C14orf132, C18orf32, C19orf73, C1QL1, C1QL2, C1QTNF4, C1orf122, C1orf216, C1orf52, C1orf87, C20orf203, C2CD2L, C2orf69, C2orf72, C2orf80, C3orf70, C4orf50, C6orf141, C9orf78, CA10, CA11, CA8, CABLES1, CABP1, CABP7, CACNA1A, CACNA1B, CACNA1E, CACNA1I, CACNA2D3, CACNB3, CACNB4, CACNG2, CACNG3, CACNG4, CACNG5, CACNG7, CACNG8, CACYBP, CADM1, CADM2, CADM4, CADPS, CALB1, CALM1, CALM2, CALM3, CALN1, CALY, CAMK1D, CAMK1G, CAMK2A, CAMK2B, CAMK2N1, CAMK2N2, CAMK4, CAMKK1, CAMKK2, CAMKMT, CAMKV, CAMTA1, CARMIL2, CARNMT1, CARNS1, CASD1, CASKIN1, CBARP, CBR1, CBX1, CCDC106, CCDC177, CCDC184, CCDC78, CCDC85B, CCDC88A, CCDC88C, CCER2, CCM2, CCP110, CCSAP, CD200, CDH10, CDH20, CDH22, CDH4, CDH8, CDH9, CDIP1, CDK17, CDK19, CDK2AP1, CDK5, CDK5R1, CDK5R2, CDKN2D, CELF3, CELF4, CELF5, CELSR2, CEND1, CEP126, CEP15, CEP19, CEP97, CER1, CERCAM, CERS1, CERS5, CFAP126, CFAP20, CFAP263, CFAP418, CFAP68, CFAP96, CGREF1, CHADL, CHAT, CHN1, CHRM1, CHRM4, CHRNB2, CHST1, CHST10, CHST6, CIMIP5, CIT, CKB, CKMT1B, CLASP2, CLCN3, CLDN10, CLDN6, CLDND1, CLEC2L, CLEC9A, CLIP2, CLIP3, CLPTM1, CLSTN1, CLSTN3, CLU, CLVS1, CLVS2, CMC2, CMTM4, CNDP1, CNIH2, CNIH3, CNMD, CNNM1, CNP, CNTFR, CNTN1, CNTN2, CNTNAP1, CNTNAP2, CNTNAP4, CNTNAP5, COA5, COA6, COBL, COCH, COL20A1, COL9A2, COLGALT2, COPS9, CORO2B, CORT, COX6A1, CPE, CPLX1, CPLX2, CPNE5, CPNE6, CPNE9, CPT1C, CRACDL, CRB1, CRB2, CREG2, CRH, CRIPT, CRMP1, CRTC1, CRYGA, CRYL1, CRYM, CSMD1, CSMD2, CSMD3, CSPG5, CSRNP3, CST3, CSTPP1, CTNNA2, CTNND2, CTTNBP2, CTXN1, CTXN2, CTXND1, CXXC4, CYFIP2, CYP46A1, CYRIA, CYRIB, DACT2, DAGLA, DBNDD1, DBNDD2, DBP, DBX2, DCAKD, DCHS2, DCK, DCLK2, DCTN1, DDA1, DDAH1, DDHD2, DDN, DDO, DEAF1, DENND11, DENND5A, DENND5B, DENND6B, DESI1, DGKB, DGKH, DGKI, DGKZ, DIP2B, DIPK1A, DIPK1C, DIRAS2, DISP3, DLG1, DLG2, DLG4, DLGAP1, DLGAP2, DLGAP3, DLL3, DLX1, DLX6, DMTN, DNAAF9, DNAH2, DNAH7, DNAH9, DNAJB2, DNAJC18, DNAJC5, DNAJC6, DNAJC7, DNAL1, DNER, DNM1, DNM1L, DNM3, DOCK3, DOCK4, DOHH, DOK5, DOK6, DPF1, DPP10, DPP6, DPY19L3, DPYSL2, DPYSL4, DPYSL5, DRAXIN, DRC11, DRD1, DRD2, DRD3, DRD5, DSCAM, DSCAML1, DSTYK, DTNA, DTNB, DTNBP1, DUSP8, DYDC2, DYNC1I1, DYNC1LI2, DYNLL1, DYNLL2, DYNLRB1, DYNLT2B, DYNLT5, DZIP1, ECE2, EDNRB, EEIG1, EFNB3, EFR3B, EGR4, EHMT2, EID2, EID2B, EIF4E, EIF4E1B, EIPR1, ELAVL3, ELFN2, ELMO1, ELMO2, ELMOD1, ELOVL2, ENC1, ENHO, ENKUR, ENO2, ENO4, ENOPH1, ENTPD3, ENTREP2, EPB41L1, EPHB1, EPHB6, EPHX4, EPN2, ERBB4, ERBIN, ERC2, ERI3, ERICH3, ERMN, ETFRF1, ETNPPL, ETV1, EVI2A, EVI5L, EVL, EXD2, EXOC1L, EXTL2, EYA1, FAIM2, FAM107A, FAM131A, FAM131B, FAM131C, FAM135B, FAM149A, FAM163B, FAM168A, FAM168B, FAM169A, FAM171A1, FAM171A2, FAM171B, FAM181B, FAM184A, FAM184B, FAM217B, FAM219A, FAM222A, FAM234B, FAM237A, FAM241B, FAM43B, FAM50B, FAM81A, FAM86B1, FAM90A1, FAT3, FBLL1, FBXL16, FBXL17, FBXL19, FBXO2, FBXO36, FBXO41, FBXO44, FBXO45, FBXW11, FCHO1, FDX2, FEZ1, FEZF1, FEZF2, FGF1, FGF17, FGFBP3, FGFR2, FGFR3, FIG4, FKBP1A, FKBP1B, FKBP8, FLRT1, FMN2, FMNL2, FN3K, FN3KRP, FNDC9, FOXD4L3, FOXG1, FOXRED1, FOXRED2, FRA10AC1, FRMD5, FRMPD2, FRRS1L, FSD1, FSD1L, FSTL4, FSTL5, FUT9, FXYD7, FYN, FZD3, GABARAPL2, GABBR1, GABBR2, GABRA1, GABRA2, GABRA4, GABRA5, GABRB1, GABRB2, GABRB3, GABRD, GABRG1, GABRG2, GAD1, GAD2, GALNT13, GALNTL6, GAP43, GAREM2, GAS7, GBX2, GCSH, GDAP1, GDAP1L1, GDF1, GDF11, GDPD1, GET1, GFAP, GINS3, GIT1, GJA1, GLRA1, GLRB, GLUD1, GMFB, GNA12, GNAL, GNAO1, GNAQ, GNAZ, GNB1, GNB5, GNG3, GNG4, GNG7, GNL1, GNPTAB, GOLGA7, GOLGA7B, GOLM2, GPC5, GPD2, GPHN, GPM6A, GPR12, GPR137B, GPR137C, GPR139, GPR149, GPR151, GPR155, GPR158, GPR162, GPR19, GPR27, GPR37, GPR37L1, GPR45, GPR52, GPR6, GPR61, GPR62, GPR75, GPR83, GPR85, GPR88, GPRC5B, GRAMD1C, GRAMD2B, GRIA1, GRIA2, GRIA4, GRID1, GRID2, GRIK1, GRIK2, GRIK4, GRIN1, GRIN2A, GRIN2B, GRIN2C, GRM1, GRM3, GRM4, GRM5, GRM7, GRM8, GSG1L, GSK3A, GSTM5, GSX1, GTF2H5, GUCY1A2, GUCY1B1, GUK1, H2AZ2, HABP4, HACD2, HACD3, HACE1, HAGHL, HAP1, HAPLN2, HARS1, HCN2, HCRT, HDAC11, HDDC2, HDGFL3, HDHD2, HECW1, HEPACAM, HES5, HEY1, HHIPL1, HIGD1B, HIPK2, HIPK4, HMGCLL1, HMX1, HPCA, HPCAL4, HRAS, HRH3, HS3ST4, HS3ST5, HSD11B1L, HSPA13, HSPBP1, HTR1A, HTR1D, HTR1E, HTR4, HTR5A, HTR6, HTRA1, ICA1L, ICAM5, IDNK, IFNA21, IFNA6, IFT27, IGFL4, IGIP, IGLON5, IGSF11, IGSF21, IGSF22, IGSF8, IL17D, IMMP1L, IMPG1, INA, INPP4A, INPP5F, INSM2, INSYN1, INSYN2A, IQCK, IQSEC1, IQSEC3, ISLR2, ITFG1, ITGAE, ITM2C, ITPK1, ITPKA, ITPKB, JAKMIP1, JAKMIP2, JAKMIP3, JPH3, JPH4, KAT2B, KATNB1, KBTBD11, KBTBD6, KCNA1, KCNA2, KCNA4, KCNA6, KCNAB1, KCNAB2, KCNC1, KCND2, KCNF1, KCNG3, KCNG4, KCNH3, KCNH4, KCNH8, KCNIP1, KCNIP2, KCNIP4, KCNJ10, KCNJ14, KCNJ4, KCNJ9, KCNK10, KCNK18, KCNK4, KCNMB4, KCNN1, KCNN3, KCNQ2, KCNQ3, KCNQ5, KCNT1, KCNV1, KCTD1, KCTD13, KCTD16, KCTD17, KCTD4, KCTD8, KHDC1, KHDC1L, KHDC3L, KHDRBS2, KIAA0319, KIAA0408, KIAA0513, KIAA0930, KIAA1549L, KIAA2012, KIF1A, KIF1B, KIF21A, KIF21B, KIF3A, KIF3B, KIF3C, KIF5A, KIF5C, KIF6, KIFAP3, KIFC2, KIRREL3, KISS1R, KLC1, KLC2, KLF16, KLHDC3, KLHL1, KLHL2, KLHL32, KLHL35, KLRC2, KLRC3, KNCN, KNDC1, KPTN, KRT222, KYAT1, LACC1, LAMP5, LANCL1, LANCL2, LARP6, LARS2, LCMT1, LDLRAD4, LGI1, LGI3, LHFPL3, LHFPL4, LHPP, LHX2, LHX8, LIN7B, LINGO1, LINGO3, LIX1, LLGL1, LMBRD2, LMO2, LMO3, LMTK3, LPAR1, LPCAT4, LRFN1, LRP11, LRP1B, LRP3, LRP4, LRPAP1, LRRC10B, LRRC3B, LRRC4, LRRC43, LRRC49, LRRC4B, LRRC4C, LRRC55, LRRC7, LRRN1, LRRN2, LRRTM1, LRRTM2, LRRTM3, LRRTM4, LRTM2, LSAMP, LUZP2, LY6G5C, LY6H, LYPD1, LYPD6, LYRM9, LYSMD2, LZTS1, LZTS3, MAG, MAGI2, MANEAL, MAP1A, MAP2, MAP2K1, MAP2K4, MAP3K10, MAP4K4, MAP6, MAP6D1, MAP7, MAP9, MAPK1, MAPK10, MAPK11, MAPK3, MAPK4, MAPK8IP2, MAPK9, MAPRE2, MAPRE3, MAPT, MARCKSL1, MARK4, MAST1, MAST3, MATK, MATR3, MBLAC2, MBOAT2, MBP, MC4R, MCF2L2, MCHR2, MCTP1, MDGA2, MED12L, MED29, MED9, MEGF10, MEGF11, MEGF8, MEIS2, MESP2, METRN, METTL26, METTL9, MFAP3L, MFRP, MGAT3, MGAT5B, MICU3, MIEN1, MINDY4B, MKKS, MKRN3, MLC1, MLF2, MLLT11, MLST8, MMD, MMD2, MMP17, MMP24, MOAP1, MOB3B, MOBP, MOCS2, MOG, MORN4, MPP2, MRFAP1, MRFAP1L1, MRO, MRPL28, MRPL41, MRPL48, MRPS14, MSANTD1, MSI2, MT3, MTA3, MTCL3, MTMR10, MTMR7, MTSS2, MTURN, MVB12B, MYH15, MYO10, MYO5A, MYORG, MYPOP, MYT1, MYT1L, MZT1, NAA38, NABP2, NACAD, NACC1, NACC2, NAGPA, NALCN, NALF1, NANOS3, NAP1L4, NAP1L5, NAPB, NAPG, NAT14, NCAM1, NCAM2, NCAN, NCDN, NCEH1, NCOA1, NCS1, NDFIP1, NDRG2, NDRG3, NDRG4, NDST3, NDUFA3, NDUFAF8, NDUFB8, NDUFS3, NECAB1, NECAB2, NECAP1, NEFM, NEK11, NELL2, NENF, NETO1, NETO2, NEURL1, NF2, NFASC, NGEF, NGRN, NHLH1, NICOL1, NIM1K, NIPA1, NIPAL3, NKAIN2, NKAIN3, NKAIN4, NKIRAS1, NKX1-2, NKX2-2, NKX6-2, NLGN1, NLGN2, NME9, NMNAT2, NOL4, NOS1, NOS1AP, NOVA2, NPAS3, NPTN, NPY, NR2E1, NRCAM, NRG3, NRGN, NRIP3, NRN1L, NRSN1, NRSN2, NRXN1, NRXN2, NSF, NSG2, NSL1, NSMF, NT5C3B, NT5M, NTM, NTN3, NTPCR, NTRK2, NTSR2, NUDCD3, NUDT17, NUDT3, NWD1, NXPH1, NYAP1, OAZ2, OCIAD1, ODAPH, OGDHL, OLFM1, OLFM2, OLFM3, OLIG1, OLIG2, OMG, ONECUT2, OPALIN, OPCML, OPN4, OPRD1, OPRK1, OPRL1, OR13J1, OR14I1, OR1F1, OR2H2, OR2L13, OSBP2, OTOF, OTUB1, OTUD7A, P2RY12, P4HTM, PAAF1, PACC1, PACS2, PACSIN1, PAFAH1B3, PAIP2B, PAK5, PALM, PANX2, PAPSS1, PAQR4, PAQR6, PAQR8, PARD6A, PASK, PAX6, PBXIP1, PCDH10, PCDH15, PCDH8, PCDH9, PCLO, PCNX2, PCP4, PCP4L1, PDE10A, PDE1B, PDE6B, PDE6D, PDE6H, PDE7B, PDP1, PDPK1, PDXK, PDXP, PDYN, PDZD2, PDZD7, PEA15, PELI3, PENK, PET117, PEX10, PEX16, PEX5L, PFDN2, PFDN6, PFN2, PGBD5, PHACTR1, PHACTR3, PHF24, PHGDH, PHLPP1, PHYHIP, PHYHIPL, PI4KA, PIANP, PIGX, PIK3R2, PIN1, PINK1, PIP4K2A, PITHD1, PITPNC1, PJA2, PKP4, PLCB1, PLEKHA6, PLEKHB1, PLEKHB2, PLK5, PLPP4, PLPPR1, PLPPR3, PLPPR4, PLPPR5, PLSCR5, PMP2, PMVK, PNKD, PNMA1, PNMA2, PNMA8A, PNMA8B, PNPLA8, PODXL2, POLN, POLR2F, POLR2I, POLR3H, PON2, POU3F2, POU3F3, POU6F1, PPFIA2, PPFIA4, PPM1H, PPP1R16B, PPP1R1B, PPP1R26, PPP1R7, PPP1R9A, PPP1R9B, PPP2CA, PPP2CB, PPP2R1A, PPP2R2B, PPP2R2C, PPP2R5B, PPP3CA, PPP3R1, PPP4R4, PRB1, PRB2, PRDM12, PREPL, PREX2, PRKACB, PRKAR1B, PRKCA, PRKCB, PRKCG, PRKCZ, PRMT8, PRNP, PRODH, PRR18, PRR36, PRR7, PRRT1, PRRT2, PRRT3, PRSS35, PRTFDC1, PSAT1, PSD, PSD2, PSD3, PSRC1, PSTK, PTN, PTPN11, PTPN5, PTPRA, PTPRD, PTPRN, PTPRN2, PTPRO, PTPRR, PTPRT, PTPRZ1, PURG, PXK, QDPR, QKI, R3HDM1, RAB11FIP4, RAB15, RAB22A, RAB26, RAB3A, RAB3C, RAB3IP, RAB40B, RAB4B, RAB5A, RAB6A, RAB6B, RABEP1, RABEPK, RABL6, RALYL, RANBP3L, RAP1GAP, RAP1GDS1, RAP2A, RAPGEF4, RAPGEF5, RASD2, RASGEF1A, RASGRF1, RASGRP1, RASL10A, RBFOX1, RBM48, RBX1, RCOR2, REEP2, REEP5, RELL2, RESP18, RFK, RFPL2, RFTN2, RFX4, RGR, RGS14, RGS17, RGS20, RGS4, RGS7, RGS7BP, RGS8, RGS9, RHBDD2, RHBDL1, RHBDL3, RHOBTB2, RIC8B, RIMKLA, RIMS1, RIMS2, RIMS3, RIMS4, RIPPLY2, RIPPLY3, RIT2, RLBP1, RLIG1, RMDN3, RND2, RNF11, RNF112, RNF141, RNF144A, RNF157, RNF175, RNF187, RNF208, RNF220, RNFT2, ROBO2, ROGDI, ROM1, RORB, RPH3A, RPRML, RPS6KL1, RSPH1, RTN1, RTN3, RTN4, RTN4R, RTP5, RUFY3, RUNDC1, RUNDC3A, RUNDC3B, RXRG, RYR3, SALL2, SALL3, SAMD10, SAMD12, SAMD14, SAP18, SARAF, SCAMP1, SCAMP5, SCD5, SCG2, SCG3, SCG5, SCN1A, SCN2A, SCN2B, SCN3A, SCN3B, SCN4B, SCOC, SCRG1, SCRN1, SCRN3, SCRT2, SDC3, SEC14L5, SEC61A2, SEC62, SELENOT, SEMA5B, SEMA6B, SEPTIN3, SEPTIN4, SEPTIN5, SEPTIN7, SEPTIN8, SERGEF, SERINC1, SERP2, SERPINI1, SESN3, SEZ6, SEZ6L, SEZ6L2, SFXN5, SGIP1, SGK3, SGSM1, SGSM2, SGTB, SH2D5, SH3GL2, SH3GL3, SHANK1, SHISA4, SHISA7, SHISA9, SHTN1, SIAH3, SIK3, SIPA1L1, SIRAL1, SIRPA, SIRT2, SIRT3, SIX3, SKA2, SLAIN1, SLC12A5, SLC14A1, SLC15A2, SLC15A5, SLC16A14, SLC16A8, SLC18A3, SLC18B1, SLC1A2, SLC1A3, SLC1A4, SLC1A6, SLC22A17, SLC24A2, SLC25A18, SLC25A22, SLC25A23, SLC25A33, SLC25A41, SLC2A11, SLC2A13, SLC32A1, SLC35A5, SLC35B4, SLC35D3, SLC35F1, SLC35F3, SLC35F4, SLC39A12, SLC44A1, SLC45A1, SLC48A1, SLC4A10, SLC4A4, SLC5A11, SLC68A1, SLC6A1, SLC6A11, SLC6A12, SLC6A15, SLC6A17, SLC7A11, SLC7A14, SLC8A2, SLC9A5, SLCO1A2, SLCO1C1, SLIT1, SLITRK1, SLITRK5, SMARCD3, SMIM13, SMIM17, SMIM18, SMIM29, SMIM8, SMOX, SNAP25, SNAP47, SNAP91, SNCA, SNCB, SNN, SNORC, SNPH, SNRNP25, SNRPN, SNTA1, SNTG1, SNU13, SNURF, SNX27, SNX32, SOD1, SORCS2, SORCS3, SOWAHA, SOX1, SOX11, SOX2, SOX21, SOX8, SOX9, SP9, SPAG16, SPAST, SPATA2, SPEF1, SPINK9, SPOCK2, SPOCK3, SPRED1, SPRYD3, SPTAN1, SPTBN4, SPX, SRARP, SRGAP3, SRI, SRP9, SRR, SRRM3, SRRM4, SSBP4, SSTR4, ST18, ST6GALNAC6, ST8SIA3, STH, STK32C, STMN2, STMN3, STMN4, STOML1, STON2, STOX1, STOX2, STRIP2, STUM, STX1B, STXBP1, STXBP5L, STXBP6, SUGT1, SULT1C4, SULT4A1, SUSD4, SV2A, SV2B, SV2C, SVOP, SYBU, SYN3, SYNDIG1, SYNDIG1L, SYNGR1, SYNGR3, SYNJ1, SYNPR, SYT1, SYT11, SYT12, SYT17, SYT2, SYT3, SYT4, SYT5, SYT6, SYT9, TAC1, TAC3, TAFA1, TAFA5, TAGLN3, TANC2, TAOK3, TARS3, TATDN3, TBC1D30, TBC1D31, TBCB, TCAF1, TCAIM, TCEA2, TECPR2, TECTA, TEDC1, TEF, TERF2IP, TERT, TESC, TESPA1, TEX2, TFAP2E, TFPT, THAP10, THRA, THY1, TIAM1, TLCD5, TMA7, TMCC2, TMED8, TMEFF1, TMEFF2, TMEM120B, TMEM121, TMEM121B, TMEM130, TMEM132A, TMEM132B, TMEM132D, TMEM132E, TMEM144, TMEM145, TMEM14A, TMEM151A, TMEM151B, TMEM158, TMEM160, TMEM169, TMEM17, TMEM170B, TMEM178A, TMEM179, TMEM196, TMEM198, TMEM229A, TMEM231, TMEM235, TMEM240, TMEM25, TMEM271, TMEM278, TMEM59L, TMEM74, TMEM74B, TMEM9, TMEM91, TMEM94, TMEM9B, TMOD2, TMTC4, TNIK, TNK2, TNPO2, TNR, TOGARAM1, TOMM20, TOMM34, TOMM70, TP53BP2, TP53INP2, TPBGL, TPD52L1, TPPP, TPRG1L, TRAM1L1, TRAPPC6B, TRIM11, TRIM17, TRIM2, TRIM23, TRIM37, TRIM41, TRIM46, TRIM67, TRIM9, TRPC3, TRPM2, TRPM3, TSC22D4, TSPAN3, TSPAN5, TSPOAP1, TSPYL1, TSPYL4, TTBK1, TTC3, TTC7B, TTC9B, TTL, TTYH1, TTYH2, TUBA1A, TUBA8, TUBB2A, TUBB2B, TUBB3, TUBB4A, TUBG2, TULP4, TUSC2, TVP23A, TYRO3, UBAP1L, UBE2M, UBE2V2, UBE3D, UBL3, UBL5, UBQLN4, UCHL1, UCN, UFC1, UGT8, ULK2, UNC13A, UNC13C, UNC5A, UNC79, UNC80, UROS, USE1, USF2, USP17L11, USP46, VAMP2, VAT1L, VAX1, VPS26B, VPS37D, VPS41, VPS53, VSNL1, VSTM2A, VSTM2B, VSX1, VTI1B, VWC2L, VXN, WASF1, WASF3, WBP2, WDFY3, WDR17, WDR47, WDR49, WDR7, WIF1, WIPF2, WIPF3, WNT1, WNT10B, WNT7A, WNT8A, WSB2, WSCD1, WWC1, WWOX, YJEFN3, YPEL4, YWHAE, YWHAG, ZBED11, ZBTB18, ZBTB8B, ZCCHC17, ZCRB1, ZDHHC11B, ZDHHC22, ZER1, ZFP1, ZFP69B, ZFR, ZFYVE16, ZFYVE28, ZHX1, ZIC1, ZIC2, ZIC4, ZMAT2, ZMAT4, ZNF285, ZNF30, ZNF365, ZNF428, ZNF534, ZNF575, ZNF576, ZNF610, ZNF664, ZNF667, ZNF680, ZNF771, ZNF804A, ZNF835, ZNF853, ZNF883, ZNF98, ZNG1F, ZNRF3, ZSWIM9
Column: 41467_2020_20087_MOESM11_ESM.xlsx-Supplementary_Data_8B-FinucaneSEG_Brain_Caudate_basal_ganglia
Caption: S-LDSC. We determined that the non-coding annotations retained the bulk of the overall signals (**8**)  Supplementary Dataset 8

Paper: PMC7721881 (part 31 of 81)
